Paper: PMC9166246
Source: Rummagene, which extracts columns of genes from supplementary tables. Genes are given as human symbols even where the study used another organism, and not in the table's order.

Column: 701_2022_Article_5265.nxml--Level_of_injury
Caption: surgical intervention. However, 3 patients who were unable to undergo follow-up due to the COVID-**1**  Basic information and operation methods of 14 participantsT10C4T12T4L1C5T9L2T6T7
Genes (6): CD1A, CYRIB, C5, CD6, CD4, C4A
